Paper: PMC9172076
Source: Rummagene, which extracts columns of genes from supplementary tables. Genes are given as human symbols even where the study used another organism, and not in the table's order.

Column: 12885_2022_9648_MOESM1_ESM.docx-0-Genes_symbol
Caption: of bands for GRP78 and GAPDH were taken from the same gel (Supplementary Fig. **2**)  Additional file 1: Supplementary Table 1. The 10 most significantly upregulated (in grey) and downregulated (in white) genes in SKOV3-M compared to its parental cell lines. Supplementary Table 2. Proteins only found in secretome of SKOV3-M. Supplementary Table 3. Proteins only found in secretome of SKOV3-red and SKOV3-green. Supplementary Figure 1. Protein Venn diagram. Culture supernatants of SKOV3-M (n = 4), SKOV3-Green (n = 2) and SKOV3-Red (n = 2) were analyzed by liquid chromatography-electrospray ionization-mass spectrometry/mass spectrometry. The number of identified proteins is indicated for each cell line. Supplementary Figure 2. Full images of western blots shown in Fig. 1. A- SKOV3 cells treated with UPR modulators. B- COV318 treated with UPR modulators. Red dotted lines indicate the cropping locations. THA: thapsigargin; TUN: tunicamycin; SAL: salubrinal; GSK: GSK2656157; STF: STF-083010. Supplementary Figure 4. Full images of western blots shown in Fig. 3. SKOV3 cells treated with Paclitaxel (0, 1, 10 and 100 nM). A- Red dotted lines indicate the cropping locations. Ptx: Paclitaxel; n1: first experiment; n2: second experiment. B- Pictures of membranes C- Original images at different exposition time. Red dotted lines indicate the cropping locations used for images shown in A-. Supplementary Figure 5. Full image of zymogram shown in Fig. 5. SKOV3-Green (lines 2, 5 and 9), SKOV3-Red (lines 3, 6, and 10), SKOV3-M (lines 4, 7 and 11) and conditioned medium of MCF7 (line 1, marker). Red dotted lines indicate the cropping locations. N1: first experiment; n2: second experiment; n3: third experiment
Genes (19): EPCAM, GCNT2, MCTP1, KIT, KRT7, IL1R2, TOX, LURAP1L, AKR1B15, ENC1, IGFBP3, MXRA5, CD274, MAL2, MAP2, DDR2, RNF187, CDK15, S1PR1

Column: 12885_2022_Article_9648.nxml--Gene_symbol
Caption: an important chromosomal rearrangement, which is known to alter the regulation of gene expression [4**1**]  Cell migration, cell motility, invasion, cell adhesion and locomotion-related genes, the expression of which is at least 2-fold modified and p-value of which is < 0.05 in SKOV3-M cells compared to SKOV3-Green and SKOV3-Red cellsIL1R2MMP2MXRA5VEGFCAFAP1L2EFNB2LRRC17ADGRE5ELFN2FBLN5BCAMCDHR1ITGB4IL7RADAMTSL4EPCAMIGFBP3S1PR1
Genes (18): ADGRE5, AFAP1L2, IL1R2, LRRC17, IL7R, MMP2, FBLN5, VEGFC, ADAMTSL4, EFNB2, MXRA5, S1PR1, ELFN2, IGFBP3, EPCAM, BCAM, ITGB4, CDHR1
